Paper: PMC4629186
Gene lists read by software from the paper's tables and supplementary files (Rummagene). Names were converted to human gene symbols, whatever the organism studied; row order is not kept.

Column: srep16018.nxml--Gene_symbol
Caption: risk of having recurrent disease (Bonferroni corrected for multiple testing), including 6 annotated genes (**Table 2**)  Top ranked probe sets associated with recurrence after prostatectomyINHBA–PRPF18LOC100272228NFIBC20orf103LBH
Genes (5): INHBA LAMP5 LBH NFIB PRPF18
